Paper: PMC8123632
Gene lists read by software from the paper's tables and supplementary files (Rummagene). Names were converted to human gene symbols, whatever the organism studied; row order is not kept.

Column: ijerph-18-04605.nxml--Variables
Caption: **Table 2**  Summary statisticsCO2GDPPFDIFDUPECDSLFINFEXTD
Genes (6): LTF, AQP1, QPCT, UPP1, ELP1, CBLIF
